Paper: PMC7261000
Gene lists read by software from the paper's tables and supplementary files (Rummagene). Names were converted to human gene symbols, whatever the organism studied; row order is not kept.

Column: medscimonit-26-e921002.nxml--Gene
Caption: method [14]. The sequences of the primers used in our research were listed in **Table 1**  The sequences of the primers used in qRT-PCRSNAILReverseSLUGZEB1ZEB2TWIST1GAPDH
Genes (6): ZEB1, ZEB2, SNAI1, TWIST1, SNAI2, GAPDH
